Paper: PMC3430851
Source: Rummagene, which extracts columns of genes from supplementary tables. Genes are given as human symbols even where the study used another organism, and not in the table's order.

Column: v1.xml-Table_1-Nearest_gene_50_kb
Genes (13): BMP7, CDKAL1, DHX37, FTO, FYCO1, GNAQ, KCNJ6, NAT2, RBFOX1, SLC1A3, ST3GAL1, TSPAN8, ZFAND6
